Source: Rummagene, which extracts columns of genes from supplementary tables. Genes are given as human symbols even where the study used another organism, and not in the table's order.

Genes (777): A2M, ABCC5, ABCG1, ABL1, ACE, ACE2, ACKR1, ACKR3, ACTL6A, ACVR1C, ADAM17, ADAMTS12, ADCYAP1, ADCYAP1R1, ADIPOQ, ADIPOR1, ADRA1A, ADRA1B, ADRA1D, AGR2, AGT, AHNAK, AHR, AIRE, AKIRIN2, AKT1, ALKBH1, ALOX15B, AMER1, ANGPT1, ANGPT2, ANLN, ANXA1, ANXA2, AP2A2, APBB1, APOA1, APP, AR, ARAF, AREG, ARHGDIA, ARHGDIG, ARID1A, ARID4A, ARID4B, ARNT2, ASAH1, ASXL1, ATF3, ATF4, ATM, ATP7B, ATR, AURKA, AURKB, AVP, B2M, BAG1, BAG6, BCAR3, BCO1, BGN, BID, BLOC1S5, BLOC1S6, BMP2, BMP4, BMP6, BNIP3L, BRCA1, BRCA2, BRD2, BRD4, BRD7, C5, CA4, CAMK2N2, CARM1, CBL, CBX3, CBX4, CCAR1, CCK, CCL3, CCN1, CCND1, CCND2, CCNE1, CCNK, CCR1, CD14, CD2, CD24, CD38, CD40LG, CDC27, CDCA7L, CDK12, CDK2, CDK2AP1, CDK4, CDK5R2, CDKN1A, CDKN1C, CDKN2A, CEBPA, CEBPB, CEBPD, CELF1, CERS2, CHADL, CHD4, CHEK1, CHFR, CHUK, CINP, CIP2A, CKLF, CKS1B, CLDN7, COL6A1, COL9A1, COPS5, CREB1, CREBBP, CRTC2, CSF1R, CSF2, CSF2RB, CSF3, CST5, CTBP1, CTF1, CTNNB1, CTR9, CUL1, CX3CR1, CXCL12, CXCR1, CXCR4, CYBA, CYBB, CYP2E1, CYP2J2, DACH1, DAP3, DCN, DDIT3, DDX5, DGCR8, DIABLO, DIO3, DKK1, DLL4, DRD1, DTX1, DUSP5, DYRK1A, E2F1, E2F2, E2F3, E2F4, E2F5, E2F6, E2F7, E2F8, EBI3, ECSIT, EDN1, EGF, EGFR, EGR1, EGR3, EGR4, EIF2A, EIF2AK2, EIF2AK3, EIF2AK4, EIF2B1, EIF3A, EIF3E, EIF4E, EIF4G1, EIF4G2, ELAVL1, ELF5, ELK1, ELK3, ELK4, ELL, ELOA, EMP2, ENG, EP300, EP400, EPAS1, EPCAM, EPHB1, EPHX2, ERBB2, ERBB3, ERBB4, EREG, ERG, ESR1, ESR2, ETS1, ETV4, ETV5, EZR, F10, F2, F2RL1, F3, F7, FANCC, FAS, FDFT1, FGF18, FGF2, FGF7, FLCN, FLT1, FN1, FOLR1, FOSB, FOXA1, FOXC1, FOXF2, FOXM1, FOXN3, FOXO1, FOXO3, FOXO4, FRMD6, FSTL1, FUT8, FZR1, G0S2, GABPA, GABPB1, GAL3ST1, GATA1, GATA3, GCK, GFRA2, GH1, GJA1, GLI1, GNA13, GNA15, GNE, GNL2, GNMT, GNRH1, GPER1, GPS2, GRIN2B, GRM1, GTF2H4, H1-3, H1-6, HAND1, HCAR2, HDAC1, HDAC2, HDAC5, HDAC6, HDAC9, HELLS, HEXIM1, HGF, HGS, HIC1, HIF1A, HIF3A, HINFP, HIPK2, HIVEP2, HLX, HNF4A, HNRNPA2B1, HOXA10, HOXA11, HOXA13, HOXB13, HRAS, HSPA5, HSPA9, HSPG2, HTT, ICAM1, ID2, ID3, IER3, IFIH1, IFNA2, IFNAR1, IFNB1, IFNG, IGF1, IGF2, IGFBP1, IGFBP5, IKBKB, IKBKG, IL12B, IL13, IL17A, IL17RA, IL18, IL1A, IL1B, IL1R1, IL1RN, IL2, IL21, IL27, IL27RA, IL33, IL6, IL7, INHA, INSR, IRF1, IRF3, IRF6, IRF7, IRF8, ISX, ITGA6, ITGB1BP1, JAG1, JAK1, JAK2, JUN, JUP, KAT2B, KAT5, KAT6A, KDM3A, KDM4C, KDM5A, KDM5B, KIF3A, KISS1, KL, KLF3, KLK4, KLK5, KMT2D, KNG1, KRAS, KRT8, LAT, LCN2, LGALS1, LIF, LIN28A, LIN9, LMX1A, LMX1B, LNX2, LONP1, LOX, LPAR1, LPXN, LRP2, LRP6, LSS, LTB4R, LTBP1, LTF, LYN, LYPD6, MALSU1, MAML1, MAP2K1, MAP2K3, MAP2K4, MAP3K1, MAP3K14, MAP3K8, MAP4K4, MAPK1, MAPK13, MAPK14, MAPK7, MAPKAPK3, MATK, MAX, MCM7, MDGA2, MDM2, MED1, MED28, MEF2C, MEF2D, MEIS1, MEN1, MET, MFN2, MIB1, MITF, MLLT3, MMP12, MMP3, MMP9, MNT, MRPL12, MRPL14, MSGN1, MSTN, MSX2, MT3, MTA1, MTM1, MTOR, MTPN, MXI1, MYBL2, MYC, MYCBP, MYCL, MYCN, MYD88, MYOC, MYOD1, MYOG, MZF1, NAA30, NANOG, NCF1, NCOA3, NCOR1, NCOR2, NDUFA13, NEDD9, NELFA, NELFB, NELFCD, NELFE, NEU3, NEUROG3, NFIA, NFKB1, NFKBIA, NFYA, NFYB, NFYC, NGF, NIBAN2, NKX2-3, NKX3-1, NKX3-2, NKX6-1, NLRC5, NLRP3, NME1, NOC2L, NOD1, NOD2, NOTCH1, NOTCH4, NQO1, NR0B2, NR1I3, NR2C2, NR3C1, NRAS, NREP, NRG1, NRIP1, NSD2, NSD3, NSUN3, NTRK1, NUCLEOLIN, NUMB, NUP107, NUP133, NUPR1, OGA, OLA1, OLFM2, OLR1, ONECUT1, OSM, PAF1, PAK1, PAPPA, PAX3, PAX6, PCM1, PDE3A, PELP1, PGF, PGR, PHB1, PIAS2, PIK3R1, PIM1, PIWIL2, PKNOX1, PLA2G6, PLAG1, PLAGL1, PLEC, PLK1, PLSCR1, PML, PNN, POLR2A, POMC, PPBP, PPM1D, PPP1R13B, PPP2R2A, PPP3CB, PRAG1, PRDM8, PRDX2, PRKAA2, PRKACA, PRKAR1A, PRKCD, PRKG1, PRMT1, PROK2, PSAP, PTCH1, PTEN, PTF1A, PTGER2, PTGFR, PTGS2, PTH, PTK2, PTPRR, PTTG1, PURA, PYCARD, RAB1B, RABL6, RAC1, RACK1, RAD21, RAD50, RAE1, RAF1, RAP1GAP, RARA, RARB, RARG, RASSF1, RASSF3, RASSF6, RB1, RB1CC1, RBCK1, RBL1, RBL2, RBM14, RBM5, RBPJ, RBX1, RCAN1, RECK, REL, RELA, RETN, RETNLB, REV1, RFXANK, RHOA, RHOC, RIPK2, RIPK4, RNASE1, RNASE2, RNASEL, ROR2, RPL22, RPL23A, RPS6KB1, RPS6KB2, RRP1B, RSF1, RTKN, RUNX2, RUVBL1, RUVBL2, S100A6, S1PR2, S1PR3, SAFB, SAFB2, SBDS, SCARB1, SCX, SELENOS, SELP, SELPLG, SEMA7A, SERPINB2, SERTAD1, SET, SFTPA1, SH3KBP1, SHC1, SHH, SIAH2, SIM1, SIN3A, SIN3B, SIX1, SKI, SKP2, SLC25A4, SLC29A1, SLC5A8, SLCO1B3, SLPI, SMAD1, SMAD2, SMAD3, SMAD4, SMAD7, SMARCA4, SMARCB1, SMARCE1, SMO, SMOC2, SNAI1, SNAI2, SNCA, SOCS3, SOX4, SOX6, SOX9, SP1, SP3, SP4, SPARC, SPHK1, SPI1, SPRY2, SPTBN1, SRSF1, SRSF2, SRSF5, SSRP1, STAT1, STAT3, STAT4, STAT5A, STK11, STK16, STK17A, STK4, STUB1, STX2, SUB1, SULF2, SULT2B1, SUMO3, SUPT16H, SURF1, SYF2, SYK, SYVN1, TAC1, TAL1, TASP1, TBX2, TCF3, TCF4, TCF7L1, TCF7L2, TEAD2, TERT, TET1, TET2, TEX11, TFAP2A, TFAP2B, TFAP4, TFDP1, TFDP2, TFEB, TFF2, TFRC, TGFA, TGFB1, TGFB2, TGFB3, TGFBR1, TGM2, THOC1, TICAM1, TIMP4, TLE1, TLR1, TLR2, TLR3, TLR4, TLR7, TLR8, TLR9, TLX1, TMBIM6, TMSB4X, TNF, TNFRSF17, TNFRSF18, TNFRSF1A, TNFSF10, TNFSF11, TNFSF13, TNFSF15, TNRC6A, TOB1, TOPBP1, TOX, TP53, TP53BP2, TP63, TP73, TPM3, TPPP2, TRADD, TRAF6, TREM1, TRIB3, TRIM28, TRPS1, TRPV4, TRRAP, TSHR, TSPYL5, TWIST1, TYMS, TYROBP, U2AF2, UBE3A, UBR5, UCHL5, UCP1, UGCG, UIMC1, UPF1, UPF2, USP18, USP8, UXT, VEGFA, VHL, WNT1, WNT3A, WT1, WWOX, WWTR1, XPO1, YAP1, YY1, ZBED6, ZBTB17, ZBTB33, ZBTB7A, ZEB2, ZFP36, ZMIZ1, ZMPSTE24, ZNF217, ZNF219, ZUP1
Column: 41388_2018_197_MOESM5_ESM.xlsx-Supplementary_Excel_File_5-Upstream_Regulators_Regulated_by_Dox_treatment_in_MCF7_cells_Z-Score_2_is_Activation_-2_is_Inhibition
Caption: found several pathways including estrogen-mediated S-phase entry, basal cell carcinoma signaling, osteoarthritis pathway, and P**5**  Supplementary Excel Files (5-13)(XLSX 409 kb)

Genes (740): ABCB4, ABCC5, ACACA, ACE2, ACKR1, ACKR3, ACSL5, ACTB, ACTL6A, ACVR1C, ADAM17, ADAMTS12, ADCYAP1, ADCYAP1R1, ADIPOQ, ADRA1A, ADRA1B, ADRA1D, AEBP1, AGT, AHR, AIRE, AKT1, AKT2, ALB, ALDH1A1, ALOX15B, ANLN, ANXA2, ANXA7, APBB1, APC, APOE, APP, AR, AREG, ARHGDIG, ARNT, ASAH1, ASCL1, ATF2, ATF3, ATF4, ATF6, ATF6B, ATM, ATN1, ATP7B, ATR, AURKB, AVP, AXIN1, BAG1, BAG6, BBC3, BCAS2, BDNF, BICC1, BID, BLOC1S5, BMI1, BMP2, BMP4, BMP6, BMP7, BMPR1A, BMPR1B, BNIP3L, BRCA1, BRD2, BRD4, BRD7, C5, CA4, CBL, CBX3, CBX4, CBX7, CCAR1, CCK, CCN5, CCND1, CCNK, CD14, CD24, CD247, CD38, CD40LG, CDC27, CDC42, CDCA7L, CDK1, CDK12, CDK2, CDK4, CDK5, CDK5R1, CDK5R2, CDKN1A, CDKN1B, CDKN1C, CDKN2A, CEBPA, CEBPB, CEBPE, CGA, CHADL, CHD4, CHFR, CHRM1, CHUK, CIP2A, CKS1B, CKS2, CLDN7, CNOT7, COL18A1, COL6A1, COL9A1, COLQ, COP1, COPS8, CREB1, CREB3, CREBBP, CRH, CRTC2, CRY1, CSF1R, CSF2, CSF3, CSHL1, CST5, CTBP1, CTCF, CTF1, CTNNB1, CTR9, CUX1, CX3CR1, CXCL12, CYBA, CYP1A1, CYP2E1, DACH1, DCAF1, DDIT3, DGAT1, DGCR8, DIABLO, DIO2, DIO3, DLK1, DLL3, DLL4, DMD, DNMT3B, DRD1, DYRK1A, E2F1, E2F2, E2F3, E2F4, E2F6, E2F7, E2F8, ECSIT, EDN1, EFNA1, EFNA2, EFNA3, EFNA5, EGF, EGFR, EGR1, EGR3, EIF2AK2, EIF2AK3, EIF3A, EIF3E, EIF4E, EIF4G1, EIF4G2, ELANE, ELAVL1, ELF4, ELK1, ELK3, ELK4, ELOVL5, ENG, EP300, EP400, EPAS1, EPHB1, EPHX2, ERBB2, ERBB4, EREG, ERG, ERN1, ERVW-1, ESR1, ESR2, ETS1, EZH2, F10, F2, F2R, F2RL1, F3, F7, FABP5, FANCA, FANCC, FAS, FBXW7, FDFT1, FGF1, FGF2, FGF7, FGF8, FGFR2, FLCN, FOLR1, FOSB, FOXA1, FOXA3, FOXC1, FOXF2, FOXL2, FOXM1, FOXO1, FOXO3, FOXO4, FOXP3, FRMD6, FSHB, FSTL1, FZD8, GABPA, GABPB1, GAL3ST1, GAPDH, GATA1, GATA3, GCK, GCLC, GDF15, GFRA2, GH1, GJA1, GLI1, GLIPR2, GNB1, GNB2, GNE, GNMT, GNRH1, GPER1, GPS2, GRHL2, GRIN2B, GSTA4, H1-6, HCAR2, HDAC1, HDAC2, HDAC3, HDAC4, HDAC6, HELLS, HGF, HGS, HIC1, HIF1A, HIF3A, HIPK2, HLX, HMGA1, HMGA2, HNF1B, HNF4A, HNRNPA2B1, HOXA11, HOXA9, HRAS, HSPA9, HTT, HYAL1, IARS1, ICAM1, ID2, ID3, IFIH1, IFNA2, IFNAR1, IFNB1, IFNG, IGF1, IGF2, IGFBP1, IGFBP5, IKBKB, IKBKG, IL11, IL12B, IL13, IL15, IL16, IL17A, IL17RA, IL18, IL1A, IL1B, IL1RN, IL2, IL27, IL27RA, IL3, IL33, IL5, IL6, IL6ST, IL7, IL7R, INHA, INS, IPMK, IRAK3, IRF1, IRF2, IRF3, IRF6, IRF7, IRF8, IRF9, ITGB1BP1, ITGB4, JAG1, JAK2, JUN, JUNB, KAT2B, KAT5, KCNQ1, KDM3A, KDM4C, KDM5B, KLF15, KLF3, KLF4, KLK4, KLK5, KMT2D, KNG1, KRAS, KRT8, LAMC1, LAT, LGALS1, LIF, LIN28A, LIN9, LNX2, LOX, LPAR1, LPCAT3, LRAT, LRIG1, LRP5, LTBP1, LY6E, LYN, MACROH2A1, MAD2L1, MAML1, MAP2K1, MAP2K3, MAP2K4, MAP3K1, MAP3K14, MAP3K8, MAP4K4, MAPK1, MAPK13, MAPK14, MAPK3, MAPK7, MAPKAPK2, MAVS, MAX, MDGA2, MDM2, MED1, MED28, MEF2C, MEF2D, MEMO1, MET, MIB1, MIF, MITF, MMP3, MNT, MSGN1, MTA1, MTOR, MXI1, MYBL2, MYC, MYCBP, MYCN, MYOC, MYOD1, MYOG, NAA30, NCF1, NCOA3, NCOR1, NCOR2, NCR2, NCSTN, NDRG1, NELFA, NELFB, NELFCD, NELFE, NEUROG3, NF2, NFATC2, NFIA, NFKB1, NFKB2, NFKBIA, NFYA, NFYB, NFYC, NGF, NGFR, NKX2-1, NKX2-3, NLRC5, NLRP12, NLRP3, NME1, NOC2L, NOG, NOS1, NOTCH1, NOX1, NOX4, NR0B2, NR1D1, NR1D2, NR1I3, NR2F1, NR3C1, NR4A2, NRAS, NREP, NRG1, NRIP1, NSD2, NTRK1, NTRK2, NUMB, NUPR1, OGA, OLR1, ONECUT1, OSM, PADI2, PAF1, PAK1, PAK4, PAPPA, PAX3, PAX6, PAX7, PAX9, PBRM1, PCYT1A, PDGFC, PDLIM2, PELP1, PER1, PGF, PGR, PGRMC1, PHB2, PHF1, PHLDA1, PIK3R1, PIM1, PITX2, PLA2G10, PLAG1, PLAGL1, PLK1, PML, POMC, POR, POU2F2, PPARG, PPARGC1A, PPBP, PPP1R13B, PPP2R2A, PPP2R5B, PPP2R5C, PPP3CB, PPP5C, PRAG1, PRAME, PRKAA2, PRKCA, PRKCB, PRKCD, PRKCE, PRKCQ, PRKCZ, PRKRA, PROK2, PTCH1, PTEN, PTF1A, PTGER2, PTH, PTHLH, PTPRJ, PTPRR, PYCARD, RAB7A, RABL6, RAC1, RAD21, RAD50, RAF1, RARA, RARG, RASSF1, RB1, RBL1, RBL2, RBM5, RBPJ, RBX1, RCAN1, REL, RELA, RETN, REV1, RFX5, RFXANK, RHOA, RHOC, RIGI, RING1, RLIM, RNASE2, RNASEH2B, RNASEL, RND3, RNF111, RPS6KA5, RRP1B, RTKN, RUNX1, RUNX2, RYR2, S100A6, S1PR2, S1PR3, SAFB, SAFB2, SAMSN1, SBDS, SCAP, SCX, SELENOS, SELP, SELPLG, SET, SFTPA1, SHH, SIAH2, SIN3B, SKIL, SLC12A2, SLC29A1, SLCO1B3, SMAD1, SMAD2, SMAD3, SMAD4, SMAD6, SMAD7, SMARCA4, SMARCB1, SMARCE1, SMO, SMOC2, SMURF2, SNAI1, SNAI2, SOCS1, SOCS3, SOD1, SOX7, SOX9, SP1, SP3, SPARC, SPHK1, SPHK2, SPI1, SPINT1, SPRY2, SQSTM1, SREBF2, SRF, SRSF1, SRSF2, SSRP1, STAT1, STAT3, STAT4, STAT5A, STAT5B, STING1, STK16, STK17A, STK4, STMN1, STOX1, STUB1, SULT2B1, SUMO2, SUMO3, SUPT16H, SYF2, SYK, SYVN1, TAC1, TAL1, TASP1, TBR1, TBX1, TBX2, TBXT, TCF12, TCF3, TCF4, TCF7, TCF7L1, TEAD1, TEAD2, TET1, TET2, TFAP2A, TFAP2C, TFAP4, TFDP1, TFDP2, TFEB, TFRC, TGFA, TGFB1, TGFB2, TGFB3, TGFBR1, TGFBR2, TGM2, THY1, TICAM1, TIMP3, TLR1, TLR2, TLR3, TLR4, TLR7, TLR8, TLR9, TLX1, TMBIM6, TNF, TNFAIP2, TNFRSF1B, TNFSF10, TNFSF11, TNFSF15, TOB1, TOPBP1, TOPORS, TOX, TP53, TP53BP2, TP63, TP73, TPM3, TRAF6, TREM1, TRIB3, TRIM28, TRPV4, TRRAP, TSPYL5, TXNRD1, TYROBP, UBE3A, UBR5, UCP1, UGCG, UPF1, UPF2, USP18, USP19, USP8, UXT, VEGFA, VHL, VIM, WNT1, WNT3A, WT1, WWOX, XDH, YAP1, YY1, ZBED6, ZBTB10, ZBTB17, ZBTB33, ZBTB7A, ZFP36, ZMIZ1, ZMPSTE24, ZNF217, ZNF219
Column: 41388_2018_197_MOESM5_ESM.xlsx-Supplementary_Excel_File_6-Upstream_Regulators_Regulated_by_Dox_treatment_in_MCF7_LMTK3_cells_Z-Score_2_is_Activation_-2_is_Inhibition
Caption: found several pathways including estrogen-mediated S-phase entry, basal cell carcinoma signaling, osteoarthritis pathway, and P**5**  Supplementary Excel Files (5-13)(XLSX 409 kb)

Genes (88): ACSL6, ACTA2, ADAMTS7, AHNAK2, ANLN, AP3B2, ARC, ATF3, BUB1B, CABP1, CARNS1, CCDC3, CENPF, CGB7, CKAP2L, CNR1, COL27A1, CSF1, DACT3, DEPDC1, DLL4, DLX2, DPYSL4, DRAXIN, DSEL, EGR1, EGR2, FOSB, FOSL1, FOXQ1, FSCN1, GDNF, GH1, H1-3, H1-5, HAPLN3, HBEGF, HCN4, HES2, INSYN2A, KCNA7, KCNB1, LMTK3, MAF, MAFF, NDC80, NHLH2, NPTX1, NTF4, NUF2, PADI2, PBK, PDE4C, PGF, PLCL2, PLCXD3, PLK3, POU3F1, PRIM1, RASD1, RERG, RGMA, RTL5, SCN5A, SCNN1G, SERPINE2, SIRPA, SKA1, SLC6A8, SLC8A3, SMPD3, SNAI1, SOX11, SOX6, SPATA31F1, SPDEF, TBX4, TG, TMEM130, TMEM158, TMEM71, TNFRSF10C, TP53I3, TUBB, UBASH3B, VWCE, WDR76, WHRN
Column: 41388_2018_197_MOESM4_ESM.xlsx-Supplementary_Excel_File_3-Variance_in_the_Read_Counts_of_Top-100_Genes_with_Highest_Variation_between_Samples
Caption: regulated by doxorubicin in MCF7 and MCF7/LMTK3 respectively (Fig. 3a and Supplementary excel files **1**)  Supplementary Excel Files (1-4)(XLSX 12686 kb)

Genes (85): ACSL6, ACTA2, ADAMTS7, AHNAK2, ANLN, AP3B2, ARC, ATF3, BUB1B, CABP1, CARNS1, CCDC3, CENPF, CGB7, CKAP2L, CNR1, COL27A1, CSF1, DACT3, DEPDC1, DLL4, DLX2, DPYSL4, DRAXIN, DSEL, EGR1, EGR2, FOSB, FOSL1, FOXQ1, FSCN1, GDNF, GH1, H1-3, H1-5, HAPLN3, HBEGF, HCN4, HES2, INSYN2A, KCNA7, KCNB1, LMTK3, MAF, MAFF, NDC80, NHLH2, NPTX1, NR4A2, NTF4, NUF2, PADI2, PBK, PGF, PLCXD3, PLK3, POU3F1, PRIM1, RASD1, RERG, RGMA, RTL5, SCN5A, SCNN1G, SERPINE2, SIRPA, SKA1, SLC6A8, SLC8A3, SMPD3, SNAI1, SOX11, SPATA31F1, SPDEF, TBX4, TG, TMEM130, TMEM158, TMEM71, TP53I3, TUBB, UBASH3B, VWCE, WDR76, WHRN
Column: 41388_2018_197_MOESM4_ESM.xlsx-Supplementary_Excel_File_3-Unnamed_9
Caption: regulated by doxorubicin in MCF7 and MCF7/LMTK3 respectively (Fig. 3a and Supplementary excel files **1**)  Supplementary Excel Files (1-4)(XLSX 12686 kb)

Paper: PMC5992129
